Paper: PMC8326745
Source: Rummagene, which extracts columns of genes from supplementary tables. Genes are given as human symbols even where the study used another organism, and not in the table's order.

Column: mmc1.xlsx-AraC_vs_Parental_DE_metab_genes-entrezgene
Caption: Supplementary data 1
Genes (1988): A2M, AADAT, AARSD1, AASDHPPT, ABCA10, ABCA3, ABCB7, ABCC5, ABCC6, ABCF2, ABCF3, ABHD10, ABHD14B, ABHD2, ABHD5, ACADVL, ACAP2, ACLY, ACOT11, ACOT4, ACP6, ACSL1, ACSL4, ACTL6A, ACTMAP, ACTR2, ACTR3, ACVR2B, ACY3, ADAM10, ADAM17, ADAM22, ADAMTS2, ADAMTS20, ADAP1, ADAR, ADARB1, ADAT2, ADCK1, ADCY2, ADCY6, ADCY9, ADIPOR1, ADIPOR2, ADRA2C, AGER, AGO4, AGPAT3, AGT, AHNAK, AHSA1, AIF1, AIFM2, AIG1, AJUBA, AKAP13, AKIRIN2, AKR1C1, AKR7A2, AKR7L, AKT1S1, ALAD, ALDH18A1, ALDH1A3, ALDH8A1, ALS2CL, AMBRA1, AMD1, AMER1, AMMECR1L, AMPD3, ANAPC1, ANAPC5, ANK1, ANKDD1A, ANKFY1, ANKRD13B, ANKRD22, ANKRD33B, ANKRD42, ANKRD44, ANKRD55, ANKS3, ANO10, ANO5, ANP32A, ANTXR2, AP1S2, AP2A1, AP2A2, APAF1, APBA2, APC2, APEX1, APH1A, API5, APLP2, APOBEC3B, APOBR, APOC1, APOLD1, AR, ARFGEF1, ARFGEF2, ARFIP2, ARGLU1, ARHGAP1, ARHGAP21, ARHGAP26, ARHGAP35, ARHGAP39, ARHGAP44, ARHGAP5, ARHGEF10, ARHGEF11, ARHGEF17, ARHGEF2, ARHGEF25, ARHGEF4, ARL17B, ARL5A, ARL6IP5, ARMC6, ARMC8, ARMCX1, ARMCX4, ARNT, ARSD, ART3, ARV1, ASAH1, ASAP1, ASAP2, ASF1B, ASPH, ASTE1, ATF1, ATF6, ATG13, ATG2A, ATG4B, ATN1, ATOX1, ATP10A, ATP10D, ATP13A3, ATP1A1, ATP23, ATP2B1, ATP2B3, ATP2B4, ATP2C1, ATP5IF1, ATP5ME, ATP5PB, ATP5PD, ATP6V0D1, ATP6V1A, ATP6V1C1, ATP8A2, ATP9A, ATP9B, ATPSCKMT, ATXN2, AURKC, AZI2, AZIN1, AZU1, B3GALT6, B4GALNT1, B4GALNT3, B4GALT1, B4GALT5, B4GAT1, B9D1, BACE1, BAK1, BASP1, BAZ1B, BBX, BCAS3, BCAT1, BCAT2, BCKDHA, BCL2L13, BCL7A, BCL9L, BCR, BEND7, BFSP1, BHLHE22, BICRAL, BIN2, BLOC1S3, BLTP3B, BLVRA, BMP2, BMP2K, BMP8A, BNIP2, BORA, BPNT2, BRAP, BRD1, BRD2, BRD9, BRF2, BSDC1, BTBD3, BTK, BUB1, C11orf58, C19orf18, C1orf162, C22orf39, C2orf92, C3orf18, C5, C5orf22, C8orf33, C8orf88, CAB39L, CABIN1, CABLES2, CACNA1E, CALHM6, CALR, CAMK1, CAMK2G, CAMKK1, CAMKMT, CAMSAP1, CAND1, CANT1, CAPG, CAPN2, CAPZA2, CARMIL2, CARS1, CASP3, CAST, CAT, CATSPERT, CAVIN3, CBL, CBX3, CBX8, CCDC120, CCDC136, CCDC154, CCDC25, CCDC27, CCDC28B, CCDC30, CCDC43, CCDC57, CCDC59, CCDC6, CCDC69, CCDC74A, CCDC8, CCDC91, CCDC93, CCDC97, CCND2, CCNE2, CCNI, CCNK, CD180, CD2AP, CD300LF, CD302, CD33, CD63, CD9, CDADC1, CDC23, CDC25A, CDC42BPG, CDC42EP1, CDC42EP3, CDC5L, CDCA3, CDCA5, CDH23, CDH24, CDK10, CDK12, CDK2AP1, CDK5, CDK5RAP2, CDK5RAP3, CDK8, CDKN2D, CDR2L, CEBPZ, CECR2, CELF2, CEMIP2, CENATAC, CENPH, CENPW, CEP20, CEP43, CEP68, CEP72, CERCAM, CERK, CERS4, CES1, CES4A, CFAP298, CFAP36, CFAP44, CFAP97, CFLAR, CFP, CGGBP1, CHAF1A, CHCHD4, CHD8, CHERP, CHMP1B, CHN1, CHPF2, CHRNE, CHST10, CHST12, CHSY1, CHTF18, CIAO1, CIC, CILP2, CIP2A, CISD1, CKAP5, CKS1B, CLASP1, CLCN7, CLDN15, CLEC12A, CLIC2, CLIC4, CLIC6, CLIP2, CLIP4, CLSTN1, CLYBL, CMBL, CMC1, CMC2, CMIP, CMPK2, CMTM4, CMTM7, CMTR1, CNIH4, CNKSR2, CNKSR3, CNN2, CNNM3, CNNM4, CNOT10, CNOT12, CNOT6, CNTNAP1, COA7, COASY, COG5, COG6, COL23A1, COL6A1, COL6A2, COMMD2, COMT, COPB1, COPRS, CORO1B, CORO2B, COX10, COX14, CPAP, CPLX1, CPM, CPNE2, CPNE7, CPNE8, CPOX, CPSF7, CPT1B, CPVL, CREB1, CREBBP, CRISPLD2, CRNKL1, CRTAP, CRTC2, CRYL1, CSAD, CSE1L, CSRNP2, CST7, CTBP2, CTCF, CTDNEP1, CTSD, CTSF, CTSO, CTSV, CUL4A, CUTA, CX3CR1, CXXC5, CXorf38, CYB561D1, CYB5R2, CYBC1, CYP26B1, CYP27A1, CYP2S1, CYP2U1, CYP4V2, CYP51A1, CYREN, D2HGDH, DAB2IP, DAD1, DAG1, DAGLA, DAGLB, DAP3, DAPK1, DAZAP1, DAZAP2, DBNDD1, DCAF4L1, DCAF6, DCAKD, DCP2, DCTN1, DCUN1D1, DCUN1D2, DDN, DDX10, DDX18, DDX21, DDX23, DDX39A, DDX51, DDX56, DDX60L, DEDD2, DEFA4, DEGS1, DEK, DELE1, DENND1C, DENND5A, DEPDC1B, DERL3, DGKG, DGKH, DHRS12, DHRS3, DHX38, DHX9, DIS3, DLL1, DLL3, DMAC1, DMAC2, DNAI3, DNAJB1, DNAJB2, DNAJB5, DNAJC14, DNAJC17, DNAJC2, DNAJC3, DNHD1, DNM2, DOCK11, DPF2, DPF3, DPH7, DPP7, DRC4, DSTN, DTWD2, DUSP1, DUSP16, DUSP23, DUSP3, DUSP4, DUSP5, DVL2, DYNC1H1, DYNC1LI1, DYNC2LI1, DYRK2, DZANK1, DZIP1, E2F5, EAF2, EBAG9, EBNA1BP2, ECHDC1, ECHDC2, ECI2, ECM1, ECT2, EDF1, EEF2, EEIG1, EEIG2, EFCAB14, EFNB1, EFNB2, EGFL7, EGLN1, EGR2, EHD2, EHD4, EIF1, EIF1AY, EIF2B5, EIF2D, EIF2S2, EIF3B, EIF4H, ELF1, ELL, ELOVL5, ELP2, EMB, EMC4, EMC9, EME2, EMP3, ENAH, ENOX2, ENPP4, ENTPD6, ENTPD7, EPB41L2, EPC2, EPDR1, EPHX2, EPS8, ERCC3, ERF, ERGIC2, ERGIC3, ERN1, ERRFI1, ESCO2, ESPN, ESYT1, ESYT3, ETFB, ETS2, ETV1, EVPL, EXO1, EXOC4, EXOSC9, EXT1, EXTL3, EYA1, F2R, F3, FAABTP, FADS2, FADS3, FAM107B, FAM111B, FAM117B, FAM120AOS, FAM124A, FAM13B, FAM168A, FAM180B, FAM184A, FAM204A, FAM216A, FAM221A, FAM50A, FAM50B, FARP2, FARSB, FASTKD3, FBH1, FBXL6, FBXO10, FBXW11, FBXW9, FCGR2A, FECH, FER, FGF13, FGFR1, FGGY, FHIP2A, FLCN, FLI1, FLNB, FLRT1, FMNL2, FMO5, FOS, FOSB, FOXF2, FOXK2, FOXP1, FOXRED2, FRA10AC1, FRRS1, FRY, FSAF1, FSTL3, FTO, FUBP3, FUCA1, FUS, FUT8, FUZ, FXR1, FYB1, FZD5, FZD7, G3BP2, GAB1, GAB2, GABBR2, GADD45A, GALC, GALNT1, GART, GATA3, GBA1, GBE1, GBF1, GCNT1, GDPD5, GEMIN4, GFI1, GFM2, GGA2, GGCT, GID8, GIPR, GIT2, GJB2, GJC1, GLCCI1, GLE1, GLG1, GLIPR1, GLRX, GLRX2, GLS, GMIP, GMPPA, GNA11, GNA14, GNA15, GNAI2, GNAZ, GNB1, GNG4, GNG5, GNPNAT1, GOLIM4, GOLM2, GPR132, GPR137B, GPR153, GPR161, GPRASP1, GPRASP2, GPRASP3, GPSM3, GRAMD1A, GRIN2D, GRK1, GRK5, GRN, GSDMB, GSK3B, GSN, GSPT1, GSTK1, GSTM2, GSTM4, GTF2E1, GTF2H3, GTF2H5, GTF3C4, GTSF1, GUCD1, GUSB, GXYLT1, GYG2, H1-0, H3-3B, HACD2, HACD3, HAL, HAT1, HBP1, HCFC1, HCK, HDAC7, HDHD2, HDHD3, HDHD5, HEATR1, HEATR3, HECTD2, HELB, HENMT1, HERC3, HES2, HEXB, HEXIM1, HHLA2, HIC2, HIGD1A, HIP1, HIRA, HJURP, HK1, HLA-G, HMBOX1, HMCES, HMGN1, HMGN3, HMGN4, HMX3, HNF4G, HNMT, HNRNPA1L2, HNRNPA2B1, HNRNPH3, HNRNPR, HNRNPUL1, HNRNPUL2, HOOK2, HOXA5, HOXB7, HOXC10, HP, HS6ST1, HSF4, HSH2D, HSP90B1, HSPA1A, HSPA1L, HSPA8, HSPE1, HSPG2, HTATSF1, IBTK, ICA1, ICA1L, ICE1, ICMT, ID2, ID3, IDH1, IDI1, IDS, IFFO1, IFI16, IFI27L1, IFI27L2, IFI6, IFIT2, IFIT5, IFRD2, IFT38, IFT70A, IFT70B, IFT74, IFT81, IFT88, IFTAP, IGF2R, IGLON5, IKBIP, IL10RA, IL17RC, IL1RN, IL2RG, IL4R, IMMT, IMPDH2, INHBE, INKA1, INPP4B, INPP5E, INTS13, INTS14, INTS3, INTS6, INTS7, INTU, IP6K1, IP6K2, IPO9, IQCE, IQGAP1, IRAK4, IRF1, IRF2, IRS2, IRX3, ISCU, ITCH, ITGA7, ITGA9, ITGAV, ITGB1BP1, ITGB2, ITGB7, ITM2C, ITPR3, IVNS1ABP, IWS1, IZUMO4, JADE2, JAK1, JCAD, JUP, KANK4, KAT2B, KAT5, KATNAL1, KAZALD1, KBTBD6, KCNH4, KCNMB1, KCNMB3, KCTD15, KDM3B, KDSR, KIAA0040, KIAA0930, KIAA1191, KIF13B, KIF18B, KIF1C, KIF21B, KLF3, KLF6, KLHDC3, KLHL17, KLHL18, KLHL21, KLHL29, KLHL35, KLHL42, KNSTRN, KPNA3, KREMEN1, KREMEN2, KRR1, L1TD1, L2HGDH, LAMA3, LAMB3, LAMC2, LANCL3, LAP3, LARP4B, LASP1, LATS2, LBHD1, LCLAT1, LCP1, LDB1, LDLRAD3, LEMD2, LENG1, LEPR, LIAT1, LIG1, LILRA1, LILRB1, LITAF, LLGL2, LMAN2L, LMO2, LMTK1, LNPEP, LONRF1, LONRF2, LONRF3, LPAR2, LPCAT1, LPCAT2, LRCH3, LRIF1, LRPPRC, LRRC23, LRRC27, LRRC28, LRRC3, LRRC37B, LRRC39, LRRC45, LRRC58, LRRC75B, LRRC8A, LRRK1, LRTM3, LSG1, LSM14B, LSM8, LSMEM1, LSS, LTBP3, LUC7L, LY75, LYAR, LYPD6B, LYPLA1, LYPLAL1, LYRM2, LYSMD1, LZTS2, MACROH2A1, MAFG, MAGEB2, MAGEH1, MAGOHB, MAGT1, MALT1, MAMDC4, MAN1A1, MAN2B2, MAN2C1, MANF, MAP2K1, MAP3K15, MAP3K2, MAP3K21, MAP3K6, MAPDA, MAPK11, MAPK6, MAPKAPK2, MAPRE2, MAPT, MARCHF2, MARCHF8, MARCKSL1, MARS2, MAT2B, MATCAP1, MATCAP2, MATK, MBD4, MBTPS2, MCCC2, MCM10, MCM8, MCOLN2, MCTS1, ME1, ME2, ME3, MED12, MED29, MEF2C, MEFV, MEIOB, MELK, MERTK, MESP1, METAP1, METTL1, METTL16, METTL17, MFAP4, MFGE8, MGAT5, MGRN1, MGST2, MIB2, MICU1, MIER2, MIGA1, MINAR1, MIS12, MIS18BP1, MKRN1, MMAB, MMP24OS, MN1, MOB1A, MOB1B, MOCS1, MOGS, MOK, MORN2, MPC2, MPHOSPH6, MPHOSPH8, MPI, MPPED1, MPRIP, MPZL2, MRFAP1, MRPL18, MRPL20, MRPL32, MRPL51, MRPL55, MRPL57, MRPL9, MRPS10, MRPS15, MRPS17, MRPS31, MRPS6, MRTFA, MSC, MSH2, MSL2, MSTO1, MTBP, MTCH2, MTM1, MTMR1, MTMR10, MTMR11, MTMR14, MTMR3, MTMR6, MTRES1, MTRFR, MUC1, MVD, MXD4, MYH14, MYL9, MYO1E, MYO1F, MYO9B, N4BP2L2, NAA10, NAA15, NAA16, NAA40, NACC1, NAP1L1, NAP1L5, NAPRT, NARF, NARS1, NAT10, NCAPD2, NCAPG, NCAPH, NCAPH2, NCBP2, NCF4, NCK1, NCK2, NCOA2, NCOA3, NCR3LG1, NDST1, NDUFA10, NDUFB1, NDUFB9, NDUFC2, NDUFS1, NDUFS2, NECAB1, NECTIN1, NEGR1, NETO2, NEU1, NEU3, NEURL1, NEUROG3, NF2, NFATC4, NFE2, NFKB1, NFKBIL1, NFX1, NGLY1, NHLRC1, NHLRC3, NIPA1, NIPSNAP3B, NLGN4Y, NLRC5, NLRP3, NMD3, NME1, NMNAT2, NMRK1, NOL11, NOL6, NOLC1, NOM1, NONO, NOP10, NOP16, NOP58, NOP9, NOTCH2, NOXA1, NPC2, NPIPA5, NPLOC4, NPM2, NQO1, NR2F2, NSUN3, NT5C3A, NT5C3B, NT5E, NT5M, NTSR1, NUCKS1, NUDCD1, NUDT15, NUDT21, NUDT3, NUFIP1, NUMA1, NUMB, NUP153, NXF3, OAF, OARD1, OAS3, ODAD2, ODF2L, OFD1, OGDH, OGFRL1, OPA1, OPRL1, OSER1, OSTC, OVGP1, OXA1L, OXER1, OXSR1, OXTR, P2RX7, P3H1, P3H4, P4HA2, P4HTM, PA2G4, PABPC4, PADI2, PAIP2, PAK1, PANK4, PANX2, PAOX, PAQR9, PARN, PARP14, PARP6, PBRM1, PCDHB2, PCDHB5, PCDHB6, PCDHGB4, PCID2, PCK2, PCNP, PCOLCE2, PCYOX1, PCYT1A, PDCD2, PDCD6IP, PDE4DIP, PDE6D, PDE8A, PDGFC, PDHB, PDK2, PDLIM2, PDLIM7, PDPK1, PDS5A, PDXK, PDYN, PEPD, PEX2, PFAS, PFDN2, PFDN5, PFKFB3, PFKL, PGAM1, PGAP3, PGM1, PGM2, PGS1, PHACTR4, PHF2, PHF6, PHF8, PHKG2, PHLDA3, PHLPP2, PHRF1, PHYH, PIAS3, PIBF1, PIK3AP1, PIK3CB, PIK3CD, PIK3R1, PIM1, PIM2, PINK1, PINLYP, PIP4K2A, PIP5KL1, PITPNA, PITPNM1, PJA1, PKD2, PKIB, PKP4, PLAGL2, PLBD2, PLCG1, PLCL2, PLCXD1, PLD1, PLD4, PLD6, PLEKHA1, PLEKHA4, PLEKHG2, PLEKHG3, PLEKHO2, PLIN3, PLPBP, PLPP5, PLPP7, PLXNC1, PLXND1, PM20D2, PMAIP1, PMEPA1, PNPLA7, PNPO, POFUT3, POFUT4, POGK, POGLUT3, POLA2, POLD3, POLK, POLM, POLR1B, POLR1C, POLR1H, POLR2C, POLR3E, POLR3GL, POMGNT1, POMGNT2, POMT1, POPDC1, POU4F1, PPA2, PPARG, PPARGC1A, PPFIA1, PPFIA3, PPIC, PPID, PPM1A, PPM1D, PPM1H, PPP1CC, PPP1R18, PPP1R1B, PPP1R3C, PPP1R3D, PPP4R2, PRDX1, PRELID2, PRKAR1B, PRKCD, PRKCI, PRKD3, PRMT2IP, PRMT5, PROK2, PROSER1, PRPF3, PRPF6, PRPS1, PRR13, PRR22, PRR3, PRSS27, PRTN3, PRX, PSAT1, PSMA2, PSMG2, PSMG3, PTBP1, PTGES3L, PTGR3, PTMS, PTPN1, PTPN12, PTPN14, PTPN7, PTPN9, PTPRN2, PTPRS, PTS, PTTG1, PTTG1IP, PUM1, PUS7L, PXYLP1, PYGL, PYGO2, QKI, QSOX1, RAB11FIP1, RAB11FIP5, RAB23, RAB35, RAB39A, RAB3IP, RAB44, RAB4A, RAB5A, RAB6B, RAB7A, RAB9A, RABGAP1, RABL3, RAC2, RAD18, RAD51AP1, RAD54L2, RALB, RALGAPB, RALGDS, RANBP17, RAPGEF2, RAPGEFL1, RASA1, RBBP8, RBBP9, RBCK1, RBL1, RBM38, RBP7, RCC2, RCOR1, RECK, RECQL, RECQL4, REL, RELT, RENBP, REPS1, RET, RFC1, RFC4, RFC5, RFNG, RFT1, RFWD3, RFX2, RGL2, RGP1, RGPD8, RGS16, RGS2, RHOA, RHOBTB1, RIBC2, RIDA, RIF1, RIN1, RIOX2, RMND5A, RNASEH1, RNF114, RNF122, RNF13, RNF135, RNF144B, RNF207, RNF34, RNF4, RNFT2, RNLS, RNMT, ROPN1L, ROS1, RP9, RPL22L1, RPL23, RPL26, RPL26L1, RPL34, RPL36AL, RPS6KA4, RRAGB, RRAS, RTL10, RTL6, RTL8A, RTL8C, RTRAF, RUFY4, RUMY1, RUMY2, RUNX3, RWDD1, RYR1, RYR2, S100A13, S100P, S1PR2, S1PR4, S1PR5, SAFB2, SALL4, SAMD4B, SAMD9L, SAMM50, SAMSN1, SAP30L, SAPCD1, SARDH, SASH1, SAXO4, SAYSD1, SBNO1, SCAF1, SCAMP4, SCARB1, SCCPDH, SCG3, SCG5, SCML2, SCPEP1, SCRN1, SDC4, SDCBP, SDF2L1, SDHA, SDHC, SDR39U1, SEC11C, SEC23A, SEC24B, SEC31A, SEC61A1, SEC61B, SECTM1, SEL1L3, SELENOS, SELENOT, SELENOW, SELPLG, SEMA4A, SEMA4C, SEMA4F, SENP1, SENP2, SENP5, SEPHS2, SEPTIN3, SEPTIN6, SEPTIN9, SERGEF, SERINC1, SERINC2, SERP1, SERPINA1, SERPINB1, SERPINE2, SERPINH1, SETD1A, SETD2, SETD4, SETD7, SH2D3C, SH3BGRL, SH3BP5L, SHFL, SHISA4, SHKBP1, SHPRH, SIAH1, SIGLEC16, SIK2, SIL1, SIN3A, SIN3B, SIPA1L1, SIRPB2, SIRT1, SIRT7, SKA1, SKAP2, SKI, SKIL, SKP2, SLC10A3, SLC12A4, SLC12A6, SLC12A8, SLC17A5, SLC18A2, SLC20A2, SLC22A4, SLC23A2, SLC25A12, SLC25A13, SLC25A23, SLC25A24, SLC25A35, SLC25A4, SLC25A42, SLC27A1, SLC27A4, SLC2A11, SLC2A14, SLC2A9, SLC30A1, SLC30A9, SLC31A1, SLC35A5, SLC35B1, SLC35B3, SLC35D1, SLC35F1, SLC35F5, SLC37A4, SLC38A4, SLC39A13, SLC39A14, SLC39A8, SLC40A1, SLC43A2, SLC45A4, SLC46A1, SLC46A3, SLC4A11, SLC4A7, SLC66A3, SLC68A1, SLC9A3, SLF1, SLFN11, SLFN12L, SLITRK4, SMAD7, SMAD9, SMARCD1, SMARCD3, SMARCE1, SMC1A, SMG5, SMG8, SMIM19, SMO, SMOX, SMPDL3A, SMTNL2, SNAPC5, SNRPA1, SNRPF, SNRPG, SNRPN, SNTA1, SNX14, SNX17, SNX4, SON, SORT1, SOS2, SOX1, SPAG6, SPARC, SPATA31A6, SPATA31C2, SPATA31F3, SPATA6, SPHK1, SPIRE1, SPIRE2, SPNS3, SPOPL, SPTY2D1, SQSTM1, SRFBP1, SRP14, SRPRA, SRSF2, SRSF3, SSH2, SSR3, ST3GAL1, STAG2, STARD4, STARD5, STARD8, STAT1, STIL, STIMATE, STING1, STK16, STK17B, STK24, STK36, STK38L, STMP1, STOML2, STRN, STT3A, STX4, STX8, STXBP1, STXBP5L, SUB1, SUFU, SUMO3, SUOX, SUPT20H, SUPT4H1, SUSD1, SUSD3, SVIL, SYAP1, SYCP2, SYNE3, SYNGR3, SYNJ2BP, SYNPO2, TAB1, TAB2, TADA2B, TAF1C, TAF6, TAFAZZIN, TANGO2, TAPBP, TAPBPL, TARS1, TARS2, TASL, TASOR, TAX1BP1, TBC1D12, TBC1D24, TBC1D25, TBC1D2B, TBC1D30, TBCCD1, TBCK, TCAIM, TCEAL3, TCEAL4, TCEAL8, TCF15, TCF24, TCF3, TCOF1, TDRD7, TDRKH, TEAD1, TEAD3, TEFM, TENT5A, TERF2IP, TESMIN, TET2, TFAP2A, TFAP2C, TFB1M, TFDP2, TFIP11, TFR2, TFRC, TGFB1, TGFBI, TGFBR2, TGM1, TGS1, THBS2, THEMIS2, THNSL2, THOC1, THRAP3, THUMPD1, THUMPD2, THUMPD3, THYN1, TICAM1, TIGD1, TIMMDC1, TIPARP, TIRAP, TJAP1, TJP2, TK1, TK2, TLE3, TLNRD1, TLR4, TM2D3, TM6SF1, TMC8, TMCO1, TMEM109, TMEM123, TMEM126A, TMEM127, TMEM129, TMEM131, TMEM132B, TMEM140, TMEM145, TMEM167A, TMEM184B, TMEM200A, TMEM218, TMEM229B, TMEM248, TMEM39A, TMEM64, TMEM86B, TMEM87B, TMEM91, TMPPE, TMTC1, TMX2, TNFAIP8, TNFRSF14, TNFRSF19, TNFRSF25, TNFSF10, TNNI3, TOB1, TOPBP1, TP53INP2, TPCN1, TPD52L2, TPM1, TPMT, TPRA1, TRAIP, TRAM1, TRAM1L1, TRAPPC11, TRERF1, TRIB1, TRIM13, TRIM14, TRIM16, TRIM25, TRIM32, TRIM38, TRIM45, TRIM46, TRIM65, TRIP13, TRIQK, TRNT1, TSC2, TSHZ1, TSLIG2, TSPAN15, TSPAN6, TSR1, TSTD2, TTC13, TTC21B, TTI2, TTLL12, TUBB, TUBE1, TUBG2, TUSC1, TXLNA, TXNDC17, TXNDC5, TYW3, U2AF2, UAP1, UBB, UBC, UBE2H, UBE2O, UBE3A, UBE4A, UBE4B, UBR7, UBXN2A, UBXN8, UCP3, UFM1, UGP2, UGT3A2, ULBP2, ULK3, UMPS, UNCX, UNK, UQCRH, USF2, USF3, USP10, USP25, USP28, USP32, USP34, USP37, USP40, USP46, USP51, UTP6, VAMP3, VANGL1, VARS2, VAV3, VCF2, VCX, VEZF1, VIM, VIRMA, VKORC1, VKORC1L1, VLDLR, VPS11, VPS26A, VPS26C, VPS29, VPS35L, VPS52, VPS9D1, VSIR, VWDE, WASF1, WASHC2C, WASHC5, WBP11, WDCP, WDHD1, WDR46, WDR55, WDSUB1, WDTC1, WFDC1, WHR1, WIPF1, WIPI2, WNK1, WSB2, WWC2, XPA, XPNPEP1, XPO4, XPO6, XPO7, XRCC6, XRN1, XRRA1, XXYLT1, YAP1, YARS1, YES1, YWHAQ, ZBTB46, ZC3H12B, ZC3H12D, ZC3H13, ZC3H18, ZC3H7B, ZDHHC11, ZDHHC20, ZDHHC23, ZFP62, ZFP91, ZFTA, ZFYVE9, ZHX2, ZIC2, ZIC5, ZKSCAN2, ZKSCAN7, ZMIZ1, ZMPSTE24, ZNF121, ZNF132, ZNF143, ZNF154, ZNF20, ZNF205, ZNF211, ZNF215, ZNF251, ZNF257, ZNF28, ZNF282, ZNF285, ZNF30, ZNF311, ZNF334, ZNF347, ZNF350, ZNF354A, ZNF362, ZNF404, ZNF44, ZNF485, ZNF492, ZNF496, ZNF528, ZNF532, ZNF536, ZNF566, ZNF582, ZNF585B, ZNF589, ZNF594, ZNF597, ZNF608, ZNF609, ZNF610, ZNF613, ZNF615, ZNF616, ZNF622, ZNF623, ZNF627, ZNF644, ZNF649, ZNF662, ZNF689, ZNF691, ZNF692, ZNF710, ZNF711, ZNF718, ZNF726, ZNF730, ZNF737, ZNF740, ZNF747, ZNF75A, ZNF76, ZNF776, ZNF777, ZNF783, ZNF790, ZNF808, ZNF830, ZNF853, ZNF875, ZNF878, ZNF880, ZNF92, ZNF93, ZNRF1, ZRSR2, ZSCAN16, ZSCAN30, ZYG11A

Column: mmc1.xlsx-DOX_vs_Parental_DE_metab_genes-hgnc_symbol
Caption: Supplementary data 1
Genes (743): A4GALT, AACS, AADAT, AASDHPPT, ABAT, ABCA1, ABCC1, ABCC2, ABCC4, ABCC5, ABCD2, ABCD3, ACAA2, ACACB, ACAD8, ACAD9, ACADS, ACADVL, ACAT1, ACAT2, ACLY, ACO2, ACOT1, ACOT2, ACOT4, ACOX1, ACOX2, ACOX3, ACP6, ACSBG1, ACSL1, ACSL3, ACSL4, ACSM1, ACSS1, ACSS2, ACY3, ACYP2, ADA, ADCY2, ADCY4, ADCY7, ADCY9, ADK, ADSS1, AGA, AGPAT2, AGPAT4, AGPAT5, AGPS, AHCYL2, AK1, AK2, AK3, AK4, AKR1B1, AKR1C1, ALAD, ALAS1, ALDH1A1, ALDH1A3, ALDH2, ALDH3A2, ALDH3B1, ALDH4A1, ALDH5A1, ALDH6A1, ALDH7A1, ALDOB, ALDOC, ALG1, ALG10, ALG3, ALG5, ALG6, ALG8, ALOX12, AMACR, AMD1, AMDHD2, AMPD3, AMT, ANAPC11, ANPEP, AOC1, APOC1, APOC2, APOE, AQP9, ARSA, ARSB, ASAH1, ASL, ASMT, ASNS, ASRGL1, ASS1, ATIC, ATP10A, ATP1A1, ATP1A3, ATP1B1, ATP2B1, ATP2B3, ATP2B4, ATP6V0A1, ATP6V1B1, ATP6V1B2, ATP6V1C2, ATP6V1D, ATP6V1H, AZIN2, B3GALNT1, B3GALT6, B3GNT2, B3GNT5, B3GNT7, B4GALT1, B4GALT3, B4GALT5, B4GALT6, B4GAT1, BCAT1, BCAT2, BCKDHA, BDH1, BLVRB, BPGM, C1GALT1, CA2, CA3, CAD, CAT, CBR1, CBS, CD36, CD38, CDA, CDS1, CDS2, CEL, CERK, CERT1, CES2, CHKA, CHPF, CHPF2, CHPT1, CHST12, CHST13, CHST14, CHST3, CHST4, CHSY1, CKB, CLYBL, CMPK2, CNDP2, CNP, COASY, COQ3, COQ6, COQ7, COX5B, COX6A1, COX7A2, COX7A2L, COXFA4, CPOX, CPT1A, CPT1C, CPT2, CRLS1, CROT, CS, CSGALNACT1, CSGALNACT2, CTPS1, CTPS2, CTSA, CUBN, CYB5D1, CYB5R1, CYB5R2, CYBRD1, CYP11A1, CYP19A1, CYP1B1, CYP26B1, CYP27A1, CYP27B1, CYP2S1, CYP4F3, CYP51A1, DBI, DCTD, DCXR, DDOST, DECR1, DECR2, DEGS2, DERA, DGAT1, DGAT2, DGKA, DGKD, DGKE, DGKG, DGKH, DGKQ, DGKZ, DGUOK, DHCR24, DHCR7, DHFR, DHODH, DLD, DLST, DNMT1, DNMT3A, DNMT3B, DPAGT1, DPM2, DPYD, DPYSL2, DPYSL3, DTYMK, DUOX2, EBP, ECHDC2, EHHADH, EHMT1, EHMT2, ELOVL1, ELOVL2, ELOVL5, ELOVL6, ENGASE, ENO2, ENO3, ENPP1, ENTPD1, ENTPD4, ENTPD5, EPHX2, ESD, ETNK1, EXT1, EXT2, EXTL3, FADS1, FASN, FBP1, FDPS, FMO5, FOLR2, FUCA1, FUCA2, FUT8, G6PC3, GAA, GALC, GALNT10, GALNT11, GALNT2, GALNT3, GALNT7, GAMT, GANC, GAPDH, GATM, GBA1, GBE1, GBGT1, GCDH, GCH1, GCLC, GCLM, GCNT1, GCNT2, GCSH, GFPT1, GFUS, GGH, GGPS1, GGT1, GGT7, GLA, GLCE, GLO1, GLRX, GLRX2, GLS, GLUD2, GLUL, GLYCTK, GMDS, GMPPA, GNE, GNMT, GNPAT, GNPDA2, GNPNAT1, GOT1, GOT2, GPAA1, GPAT3, GPAT4, GPI, GPT2, GPX7, GSR, GSTK1, GSTM1, GUCY1A2, GUK1, GUSB, GYG1, GYG2, GYS1, H6PD, HAAO, HADHA, HADHB, HAGHL, HAL, HAS3, HCST, HGD, HIBADH, HIBCH, HIRIP3, HK1, HK2, HK3, HMGCR, HMGCS1, HMOX1, HNMT, HPRT1, HS2ST1, HS3ST3A1, HS3ST3B1, HS6ST1, HSD11B1, HSD17B4, HSD17B7, HSD3B7, HYAL3, IDH1, IDH2, IDH3A, IDH3B, IDI1, IMPA1, IMPA2, IMPDH1, INPP1, INPP4A, INPP4B, INPP5A, INPP5B, INPP5D, INPP5E, INPP5J, IP6K2, ISYNA1, ITPKA, ITPKB, IVD, KCNJ11, KDSR, KMT2C, KYAT1, KYNU, LCAT, LDHD, LIPA, LIPG, LOXL2, LPL, LPO, LRP1, LSS, LTA4H, MAN1A1, MAN1C1, MAN2A1, MAN2A2, MAT2A, MAT2B, MBOAT2, MCEE, MDH2, ME1, ME2, ME3, MECR, MGAT1, MGAT3, MGAT4A, MGAT4B, MGLL, MGST1, MGST2, MGST3, MMAA, MOGS, MOXD1, MPI, MPST, MSMO1, MT-CO1, MTHFD1, MTHFD1L, MTHFD2L, MTHFR, MTHFS, MTMR2, MTMR3, MTR, MVD, MVK, NAGA, NAGK, NAGLU, NAMPT, NANP, NANS, NAPRT, NDST1, NDUFA1, NDUFA10, NDUFA13, NDUFA5, NDUFB2, NDUFB3, NDUFB6, NDUFB8, NDUFB9, NDUFC1, NDUFS1, NDUFS2, NDUFS3, NDUFS4, NDUFS5, NDUFV1, NDUFV3, NEU1, NME2, NME3, NME7, NMNAT1, NMNAT2, NMNAT3, NMRK1, NNT, NSDHL, NSF, NT5C, NT5C2, NT5E, NUDT12, NUDT2, NUDT5, OAT, ODC1, OGDH, OXCT1, P4HA1, P4HB, PAFAH1B1, PAFAH1B2, PAFAH1B3, PAICS, PANK2, PAOX, PAPSS1, PAPSS2, PC, PCBD1, PCBD2, PCCA, PCCB, PCYT1A, PCYT2, PDE1B, PDE1C, PDE4A, PDE6D, PDE7A, PDE7B, PDE8A, PDE8B, PDE9A, PDHA1, PDHB, PDXK, PEMT, PFAS, PFKFB2, PFKFB3, PFKL, PFKM, PFKP, PGD, PGK1, PGM1, PGM3, PGP, PGS1, PHGDH, PHYH, PI4K2A, PI4KB, PIGA, PIGB, PIGC, PIGG, PIGH, PIGK, PIGL, PIGM, PIGP, PIGS, PIGT, PIGU, PIGX, PIK3C2B, PIK3CB, PIK3CD, PIK3CG, PIK3R5, PIKFYVE, PIP4K2A, PIP4K2C, PIP5K1A, PIP5K1C, PIPOX, PISD, PKM, PLA2G4A, PLCB1, PLCB2, PLCB3, PLCD3, PLCG1, PLOD2, PLPBP, PLPP2, PMM1, PMM2, PMVK, PNP, PNPLA3, PNPLA4, PNPO, PPA2, PPCS, PPT2, PRDX2, PRPS1, PRPS2, PSAT1, PSPH, PTDSS1, PTEN, PTGDS, PTGES3, PTGR3, PTGS1, PTPMT1, PTS, PYCR1, PYCR2, PYGL, QPRT, RBKS, RDH13, RENBP, RPE, RPIA, RPL14, RPN1, RRM2, RRM2B, RWDD2A, SAT1, SC5D, SCARB1, SCD, SCD5, SDHA, SDSL, SEC11A, SEPHS1, SEPHS2, SERPINA1, SETD7, SGMS1, SGPP1, SGSH, SHMT1, SLC12A2, SLC12A6, SLC13A4, SLC16A10, SLC16A3, SLC17A5, SLC18A2, SLC19A1, SLC19A2, SLC1A4, SLC1A5, SLC20A1, SLC20A2, SLC22A4, SLC22A5, SLC23A2, SLC24A3, SLC24A4, SLC25A1, SLC25A10, SLC25A12, SLC25A13, SLC25A14, SLC25A16, SLC25A17, SLC25A20, SLC25A3, SLC25A4, SLC25A5, SLC25A6, SLC26A11, SLC26A7, SLC27A3, SLC29A1, SLC29A3, SLC2A10, SLC2A11, SLC2A13, SLC2A14, SLC2A3, SLC2A5, SLC2A6, SLC2A9, SLC30A1, SLC35A1, SLC35A2, SLC35A3, SLC35B4, SLC35C1, SLC35D2, SLC36A1, SLC36A4, SLC37A1, SLC37A4, SLC38A1, SLC38A2, SLC38A4, SLC38A5, SLC46A1, SLC5A6, SLC6A11, SLC6A13, SLC6A6, SLC7A1, SLC7A10, SLC7A11, SLC7A2, SLC7A5, SLC7A6, SLC7A7, SLC8A1, SLC9A1, SLC9A3, SLC9A5, SLCO3A1, SLCO4A1, SMPD2, SMS, SOAT1, SOD2, SORD, SPHK1, SPR, SPTLC2, SQLE, SRD5A1, SRM, ST3GAL2, ST3GAL4, ST3GAL5, ST6GAL1, ST6GALNAC2, ST6GALNAC6, STARD3, STS, SUCLA2, SUCLG1, SUCLG2, SULT1A1, SULT4A1, SUOX, SYNJ2, TALDO1, TBXAS1, TCIRG1, TFRC, TK2, TKTL1, TPK1, TPP1, TPTE2, TRDMT1, TRHDE, TST, TXN, TXNRD1, TXNRD3, TYMP, TYMS, UAP1, UAP1L1, UCK1, UCK2, UCKL1, UCP2, UCP3, UEVLD, UGCG, UGDH, UGT8, UPP1, UQCRB, UQCRC2, UQCRFS1, UROS, UST, UXS1, XYLB, XYLT1, XYLT2
